Paper: PMC8893993
Gene lists read by software from the paper's tables and supplementary files (Rummagene). Names were converted to human gene symbols, whatever the organism studied; row order is not kept.

Column: ECAM2022-1753430.nxml--Symbol
Caption: the top 10 genes according to degree and its relevant effects are shown in **Table 2**  The top 10 genes and their relevant effectsMAPK3MTORESR1HSP90AA1PIK3CAMDM2MAPK8ERBB2ARJAK2
Genes (57): ABL1 ADORA2A ALK AR BRAF CALCA CASP8 CDK2 CDK4 CDK8 CNR1 CTSD CXCR2 CYP19A1 CYP2C19 CYP3A4 DHFR ELANE ERBB2 ESR1 EZH2 F3 FGFR1 GSK3B HSP90AA1 HTR1A HTR4 HTR6 IGF1R INSR JAK2 MAOA MAP2K1 MAPK14 MAPK3 MAPK8 MCHR1 MDM2 MMP9 MTOR NOS2 NTRK1 PARP1 PDGFRA PDGFRB PIK3CA PIK3CG PPARG PRKCA RAF1 RELA RET RPS6KB1 SMARCA2 SMARCA4 TRPV1 VDR

Column: ECAM2022-1753430.nxml--Gene_name
Caption: the top 10 genes according to degree and its relevant effects are shown in **Table 2**  The top 10 genes and their relevant effectsMAPK3MTORESR1HSP90AA1PIK3CAMDM2MAPK8ERBB2ARJAK2
Genes (10): AR ERBB2 ESR1 HSP90AA1 JAK2 MAPK3 MAPK8 MDM2 MTOR PIK3CA
